Paper: PMC10322691 (part 2 of 3)
Gene lists read by software from the paper's tables and supplementary files (Rummagene). Names were converted to human gene symbols, whatever the organism studied; row order is not kept.

Column: jciinsight-8-167744-s107.xlsx-Table_S16_ATAC_sigpeaks-Nearest_Ensembl
Caption: Supplemental tables 1-26
Genes (1957): A1BG, A4GALT, AACS, AASS, ABCA1, ABCA4, ABCB4, ABCC1, ABCC2, ABHD15, ABLIM1, ABR, ABRACL, ABTB1, ABTB2, ABTB3, ACAN, ACKR3, ACP3, ACSL3, ACTB, ACTBL2, ACTG1, ACTN4, ACTR3, ACTR3B, ACVRL1, ACYP1, ACYP2, ADAM12, ADAM23, ADAM28, ADAM30, ADAM9, ADAMTS17, ADAMTS18, ADAMTS2, ADAMTS3, ADAMTS8, ADAMTS9, ADAMTSL1, ADAMTSL3, ADAR, ADCK1, ADCY1, ADCY7, ADCY8, ADCY9, ADGRA2, ADGRB3, ADIRF, ADNP, ADO, ADPGK, ADRA1B, ADRA1D, ADRB1, ADRB2, ADTRP, AEBP2, AFAP1L2, AFF3, AGA, AGAP1, AGAP3, AGT, AGTPBP1, AGTR1, AHDC1, AHNAK, AHR, AJAP1, AKAP13, AKAP7, AKT1, ALCAM, ALDH1B1, ALK, ALS2CL, ALX4, AMFR, AMPD3, ANG, ANGPT1, ANGPTL2, ANGPTL8, ANK1, ANKRD62, ANKS1B, ANO1, ANO10, ANO4, ANO5, ANPEP, ANXA11, ANXA2, ANXA4, ANXA5, AOC1, AOPEP, AOX1, APBA2, APBB1, APBB2, ARFGAP3, ARHGAP15, ARHGAP23, ARHGAP24, ARHGAP28, ARHGAP29, ARHGAP31, ARHGAP42, ARHGDIA, ARHGEF10L, ARHGEF16, ARHGEF28, ARHGEF3, ARHGEF37, ARHGEF4, ARHGEF7, ARID5B, ARK2C, ARL17B, ARL4A, ARL5A, ARLN, ARMC8, ARMC9, ARPC1B, ARPIN-AP3S2, ARRDC2, ARRDC3, ARSJ, ASAP1, ASAP2, ASAP3, ASIP, ASNS, ASPNAT, ASTN1, ASTN2, ASXL1, ASXL3, ATAD2B, ATF4, ATG16L2, ATG7, ATL1, ATP1A3, ATP2B4, ATP2C2, ATP5MF, ATP5PF, ATP6V1A, ATP6V1B2, ATP9A, ATP9B, ATXN1, AUTS2, AVP, AXIN1, AXIN2, AXL, B3GALNT1, B3GNT2, B3GNT5, B4GALNT3, B4GALT5, BAG3, BANP, BBS12, BBS9, BCAR1, BCAR3, BCAS1, BCAS3, BCAS4, BCKDHB, BCL10, BCL11B, BCL2, BCL2L11, BCL2L13, BCL2L14, BCL6, BCR, BDKRB1, BEND3, BEND6, BFSP1, BICRAL, BIRC3, BLCAP, BMP2, BMP5, BMP6, BMP8A, BMPER, BMPR1B, BNC1, BNIP5, BOC, BRF2, BRINP3, BTBD3, BTN3A2, BZW1, C11orf86, C11orf87, C11orf91, C11orf96, C12orf71, C12orf75, C14orf132, C15orf62, C17orf67, C1QTNF2, C1QTNF6, C1orf198, C1orf21, C1orf94, C2CD4A, C3orf70, C6orf58, C7orf25, C8orf88, C9orf152, C9orf72, CA4, CA9, CAB39, CABLES1, CABP7, CACNA1D, CADPS, CALCRL, CALD1, CALHM2, CALHM6, CALN1, CALU, CAMK2B, CAMK4, CAMTA1, CAPN2, CAPN9, CAPZB, CARD11, CARTPT, CASD1, CASP10, CASQ2, CAST, CASTOR1, CAV1, CAV2, CAVIN1, CBLB, CBS, CBY2, CCDC152, CCDC171, CCDC178, CCDC192, CCDC3, CCDC34, CCDC42, CCDC81, CCDC85C, CCDC93, CCDC9B, CCL3, CCN1, CCND2, CCNDBP1, CCNJL, CCSER1, CD14, CD180, CD2, CD28, CD47, CD6, CD82, CD83, CD9, CDC14B, CDC42BPA, CDC42EP3, CDC42EP4, CDC50B, CDC7, CDH11, CDH19, CDH23, CDH4, CDH5, CDH7, CDH8, CDHR3, CDIN1, CDK1, CDK14, CDK15, CDK7, CDKAL1, CDKN2C, CDKN3, CDRT15, CEACAM8, CEBPD, CELF2, CEMIP2, CEP128, CEP164, CEP57L1, CER1, CERS2, CES5A, CFAP20DC, CFAP90, CFD, CFL1, CFLAR, CHAC2, CHAF1B, CHD6, CHD7, CHD9, CHODL, CHP2, CHPT1, CHRM3, CHRM5, CHRNA7, CHST11, CHST12, CHSY1, CHSY3, CIBAR2, CIDEC, CILP2, CIMIP1, CIRBP, CKAP4, CKB, CKMT2, CLDN14, CLDN8, CLEC3A, CLIC1, CLIC4, CLIC5, CLINT1, CLK4, CLMN, CLNK, CLSTN2, CMBL, CNIH3, CNOT10, CNP, CNTN1, CNTN3, CNTN4, CNTNAP4, COL12A1, COL14A1, COL19A1, COL1A2, COL20A1, COL24A1, COL27A1, COL4A1, COL5A3, COL6A1, COL6A2, COL6A3, COL8A1, COMP, COMT, COPG1, COPS2, COPS8, COQ8A, CORO1C, CORO7, COX18, COX6C, CPA6, CPB1, CPEB4, CPED1, CPHXL, CPNE5, CPQ, CPS1, CPXM2, CRACD, CRACR2A, CRB1, CREB3L2, CREB3L3, CREB5, CRELD2, CRIM1, CRISPLD1, CRLF1, CRTAM, CRY2, CSF1, CSF1R, CSGALNACT1, CSMD1, CSMD2, CSNK1E, CSNK2A3, CSPP1, CSRNP3, CST3, CST7, CSTF2T, CSTPP1, CTAGE1, CTAGE9, CTBP2, CTHRC1, CTIF, CTLA4, CTNNA3, CTNNB1, CTNNBL1, CTNND1, CTNND2, CTSC, CTSL, CTSO, CTSZ, CUBN, CWC22, CX3CL1, CXCL13, CXCL8, CXCR5, CXXC4, CXXC5, CYB561, CYP26A1, CYP26B1, CYP27C1, CYP2A6, CYP2J2, CYP7B1, CYRIA, CYTH1, CYTH3, DAAM1, DAB2, DAB2IP, DAOA, DAPK1, DAW1, DBN1, DBX1, DCANP1, DCBLD2, DCDC1, DCLK1, DDI1, DDR2, DDX60, DEFB115, DEK, DENND3, DENND5A, DEPDC1, DEPP1, DGKB, DGKI, DHFR, DHRS12, DHRS3, DIO2, DIPK2A, DISC1, DIXDC1, DLC1, DLEU7, DLG1, DLG2, DLX5, DMAC1, DMAP1, DMPK, DMRT2, DMRTB1, DNAH5, DNAJC12, DNAJC6, DOCK2, DOCK4, DOCK5, DOCK9, DOK4, DOK6, DPP4, DPP9, DPYSL2, DPYSL3, DRC11, DRD1, DRD5, DTL, DTNB, DTNBP1, DTWD1, DTX4, DTYMK, DUSP14, DUSP26, DUSP29, DUSP7, DUT, DVL1, DYM, DYNC1LI1, DYNC2I2, DYNLRB2, DYNLT5, DYSF, E2F7, EBF1, EBF2, EBLN2, ECT2, EDIL3, EDN1, EDNRA, EDNRB, EEF1A1, EEF2, EFEMP2, EFHB, EFNA5, EGFR, EHBP1L1, EIF2S2, ELAC2, ELAPOR1, ELK3, ELMO2, EMB, EMC3, EMID1, EMILIN3, EML5, EMP1, EMX2, ENAH, ENDOU, ENG, ENOPH1, ENOX1, ENPEP, ENPP2, ENSA, EOMES, EPAS1, EPB41L1, EPB41L2, EPHA4, EPHA7, EPHX1, EPHX2, EPM2A, EPS8L2, EPS8L3, ERC2, ERCC4, ERG, ERGIC1, ERICH6B, ERVFRD-1, ETAA1, ETV4, ETV6, ETV7, EVA1C, EVL, EVPL, EXOC3L4, EXOC7, EXT1, EYA1, EYA2, EYA4, F11, F13A1, F2RL1, F3, FAAP20, FABP12, FAM107B, FAM110B, FAM124B, FAM13A, FAM149B1, FAM167A, FAM167B, FAM171A1, FAM174B, FAM184A, FAM20A, FAM20C, FAM241A, FAM241B, FAM50B, FAM76B, FAM78A, FAM78B, FAN1, FANCC, FAR2, FARP2, FASLG, FAT3, FAT4, FBLN7, FBXL2, FBXL20, FBXL4, FBXO11, FBXO28, FCGR2A, FERD3L, FERRY3, FGD4, FGF1, FGF4, FGL1, FHIT, FHL2, FIGN, FILIP1L, FKBP10, FKBP1B, FLOT1, FLRT2, FLT3LG, FMN2, FMNL3, FMO2, FN1, FNIP1, FOS, FOXD1, FOXK1, FOXN2, FOXP1, FOXP2, FRMD3, FRMD4A, FRMD4B, FSCN1, FSHR, FST, FTCDNL1, FTMT, FXYD1, FXYD2, FXYD6-FXYD2, FYCO1, FYN, FZD1, FZD7, GABRB3, GALNT17, GALNT3, GALNT4, GALR1, GAPDH, GARIN6, GAS7, GATA2, GATA6, GBA3, GCA, GCNT1, GCNT4, GCOM1, GDAP2, GDPD4, GDPD5, GEMIN5, GFI1, GFOD1, GFRA2, GHITM, GHR, GHSR, GIPC2, GJA1, GJA8, GJB6, GJC2, GLI2, GLI3, GLIPR1, GLIS1, GMPR, GNA11, GNA12, GNA14, GNAQ, GNE, GOLGA6L4, GOLGA6L7, GOLGA6L9, GOLGA8N, GOLGA8O, GOLGA8R, GOPC, GORAB, GP5, GPAM, GPBP1, GPR153, GPR161, GPR176, GPR180, GPR78, GPRC5B, GPSM1, GRAMD1B, GRAMD4, GRAP2, GRB7, GREB1L, GREM1, GREM2, GRHL2, GRID1, GRIP1, GRK2, GRK4, GRK5, GRK7, GSE1, GSG1, GTF2E2, GTF2H2C, GTF2IRD1, GUCY1A1, GXYLT2, GYPA, H2AC16, H2BC12L, H2BC6, H4C2, HADH, HAND1, HAO1, HBP1, HCK, HCN1, HDAC4, HDAC9, HDDC2, HECA, HELB, HES5, HEXIM2, HFE, HGF, HHLA2, HIC1, HIPK2, HIPK3, HIVEP1, HIVEP3, HLCS, HLF, HM13, HMCN1, HMGB4, HNRNPAB, HNRNPM, HNRNPUL1, HOXA1, HOXA10, HOXA11, HOXA6, HOXA7, HOXA9, HOXB3, HOXC8, HPCAL1, HPGDS, HPS1, HPS3, HRCT1, HS3ST5, HS6ST1, HSD3B7, HSF2, HSF4, HSPA4, HSPA6, HSPB1, HSPG2, HTR2A, ICOS, ICOSLG, IER2, IER3, IFFO1, IFITM10, IFITM2, IFITM3, IFNAR1, IFNG, IFNGR1, IFRD1, IFT70B, IGF1, IGF2BP1, IGF2R, IGFBP2, IGFBP3, IGFBP4, IGFBP6, IGFL3, IGSF6, IKZF2, IKZF3, IL10RA, IL1B, IL1R1, IL22RA1, IL23R, IL33R, IMMP2L, INHBA, INPP4B, INSM1, INSR, INSYN2A, INTS10, INTS9, INTU, INVS, IPO8, IQGAP1, IQGAP2, IQSEC3, IREB2, IRF4, IRF8, IRX1, IRX5, ISCA2, ISG20, ISL2, ITGA9, ITGAL, ITGB1, ITM2B, ITM2C, ITPK1, ITPKB, ITPKC, ITPR1, ITPR2, ITPR3, ITPRIPL2, ITSN1, IWS1, IYD, JADE2, JARID2, JAZF1, JCAD, JPH1, KALRN, KANK1, KANK2, KANK4, KAZALD1, KCNAB1, KCNB1, KCNE4, KCNG1, KCNH7, KCNJ18, KCNJ2, KCNK2, KCNN2, KCNQ5, KCNU1, KCTD15, KCTD16, KDM2B, KDM4B, KDM4C, KDM8, KHDRBS3, KIAA0040, KIAA0232, KIAA1217, KIAA1549L, KICS2, KIF13A, KIF21B, KIF24, KIF5C, KIF6, KIFC3, KISS1, KITLG, KLC1, KLC2, KLF13, KLF2, KLF4, KLF5, KLF6, KLHL29, KLHL38, KLHL42, KMT5A, KRT17, KRT19, KRT5, KRT6A, KRT6B, KRT84, KRTAP10-6, KRTAP21-3, KRTAP27-1, KRTAP5-11, KYNU, LACC1, LAMC2, LANCL1, LAPTM4A, LASP1NB, LBH, LBX2, LCP1, LCTL, LDLRAP1, LEF1, LEMD2, LEPR, LGALS3, LGALS9, LGI1, LGMN, LGR6, LHFPL6, LHX2, LHX8, LHX9, LIFR, LIMCH1, LINGO1, LIPG, LITAF, LMNA, LNX1, LOC124906010, LOXL4, LPAR1, LPL, LPP, LRFN2, LRFN5, LRIG1, LRIG3, LRMDA, LRP1B, LRP4, LRRC17, LRRC18, LRRC20, LRRC32, LRRC4C, LRRC53, LRRC69, LRRN3, LRRTM3, LRTM1, LRTM2, LTBP1, LTBP2, LTF, LUZP2, LY75, LY86, LYL1, LYPD1, LYPD2, LYZL1, LYZL2, LZTS1, MAB21L1, MACROD2, MAD1L1, MAD2L1, MAF, MAFB, MAGEF1, MAK16, MAN1C1, MAP1B, MAP1LC3B2, MAP2K3, MAP2K6, MAP3K7CL, MAPK13, MAPKAP1, MARCKS, MARK2, MASP1, MAST4, MATN4, MB21D2, MBL2, MBNL2, MCC, MCCC1, MCHR2, MCTP2, MCUB, MDFIC, MDFIC2, MDGA2, MDH1, MED10, MED15, MED27, MEF2A, MEF2C, MEGF10, MEGF6, MEIOB, MEIS2, METTL4, MEX3B, MFSD2A, MICAL1, MICAL3, MICU1, MICU3, MINDY4, MINPP1, MKI67, MKLN1, MKNK2, MLLT1, MLN, MMADHC, MME, MMP13, MMP24OS, MMP28, MMP8, MN1, MNAT1, MOGAT1, MORN3, MOXD1, MPG, MPND, MPPE1, MPZL1, MRC2, MROH9, MRPL23, MRPL32, MRPS10, MRPS15, MRPS23, MRPS28, MSANTD1, MSANTD3, MSGN1, MSR1, MT2A, MTBP, MTCL2, MTHFD2L, MTMR7, MTSS2, MTX2, MVP, MXD4, MXRA7, MYBPC1, MYCBP2, MYH13, MYH9, MYL10, MYL6, MYL9, MYLK, MYMK, MYO10, MYO1B, MYO3B, MYO6, MYOZ2, N4BP1, NAA11, NAB2, NACC2, NAGK, NALF1, NAMPT, NAT10, NAV1, NAV2, NAV3, NBEA, NCALD, NCAM1, NCF2, NCKAP5, NCOR2, NDEL1, NDFIP1, NDRG1, NDST1, NDST2, NDUFV2, NECTIN1, NEDD4, NEDD4L, NEDD9, NEK11, NEK9, NEMP2, NFIA, NFIB, NFIX, NFKB1, NGB, NIBAN2, NID1, NINL, NIPAL4, NKD1, NKX2-6, NLRC5, NMRK2, NMUR2, NNMT, NOG, NOL10, NOL11, NOL12, NOL4, NPAS1, NPAS2, NPBWR2, NPHP1, NPLOC4, NPTXR, NR1D1, NR2F2, NR3C2, NRARP, NRBF2, NRN1, NRP1, NRP2, NRSN1, NRXN1, NRXN3, NSUN7, NT5DC3, NT5E, NTMT1, NTNG1, NTRK2, NUAK1, NUCB2, NUCLEOLIN, NUDT4B, NUDT7, NUP210, NUTM2E, NXN, NXPH4, OBI1, OBP2A, OCA2, OGDH, OGFRL1, OMA1, OMG, ONECUT3, OPCML, OR10D3, OR1D5, OR1F1, OR6V1, OR9A2, OSBP2, OSBPL5, OSTC, OTOGL, OTUB1, OTUD3, OTUD7A, OXGR1, OXR1, PACRG, PACS2, PAFAH1B2, PAG1, PAK1, PALLD, PALM2AKAP2, PALMD, PANX3, PAPPA2, PARD3, PARP8, PARVA, PARVB, PBX1, PBX2, PCBP3, PCDH10, PCDH15, PCDH7, PCDH9, PCDHAC1, PCDHB16, PCDHGB4, PCDHGB5, PCED1B, PCLO, PCNX1, PCTP, PDCD6IP, PDE1A, PDE3A, PDE4B, PDE4D, PDE6B, PDE9A, PDGFC, PDHB, PDK2, PDS5A, PDS5B, PDZRN3, PDZRN4, PEBP4, PEG10, PEG3, PELI2, PEX5L, PFDN5, PGM2L1, PGRMC2, PHACTR1, PHACTR3, PHF14, PHF21A, PHIP, PHLDA3, PHLPP1, PHOX2B, PHTF1, PHYKPL, PIEZO2, PIGQ, PIGV, PIK3R1, PIM1, PIMREG, PIP5K1C, PIPOX, PITPNB, PITPNM2, PJVK, PKD1L1, PKDCC, PKIB, PKIG, PKN2, PKP1, PLA2G4A, PLA2G4C, PLA2G4D, PLAC9, PLB1, PLCB4, PLCL2, PLEC, PLEKHA2, PLEKHA5, PLEKHF1, PLEKHG1, PLEKHG3, PLEKHG4, PLLP, PLSCR4, PLXDC2, PLXNA2, PLXNB2, PMEPA1, PMF1-BGLAP, PMP22, PNPLA1, POLD4, POLE4, POLR2H, POLR2L, POM121L12, POM121L2, POPDC3, POU1F1, POU2F1, POU4F1, POU4F3, PPARG, PPARGC1A, PPIF, PPIP5K1, PPM1B, PPP1R14C, PPP1R15A, PPP1R17, PPP1R21, PPP1R26, PPP1R27, PPP1R3B, PPP1R3C, PPP6R3, PRCD, PRDM1, PRDM10, PRELID2, PRELID3A, PRELP, PREP, PREX1, PREX2, PRICKLE2, PRKCD, PRKCE, PRKD1, PRMT8, PROX1, PRPF40B, PRR15, PRR16, PRR35, PRR5L, PRRX1, PRRX2, PRSS16, PRSS3, PRSS55, PRTFDC1, PRXL2A, PSAT1, PSD3, PSEN2, PSG6, PSMD6, PSMG1, PTCH1, PTDSS1, PTGES, PTGES3, PTGIS, PTGR3, PTHLH, PTPN14, PTPRD, PTPRG, PTPRM, PTPRN, PTPRZ1, PTS, PTTG2, PXDC1, PXDN, PXDNL, PXN, QPCT, QSOX1, QTMAN, RAB28, RAB8A, RAD18, RAD23B, RAI14, RALBP1, RANBP3L, RANBP9, RAP2B, RAPGEF4, RAPGEF6, RARA, RARB, RARS1, RASA3, RASD1, RASD2, RASGEF1B, RASL10B, RASL11B, RASSF1, RASSF10, RASSF9, RBFOX1, RBFOX3, RBM20, RBM43, RBMS1, RBPJ, RBPMS, RCAN1, RCBTB2, RCL1, RCN1, RCOR1, RCVRN, REEP4, RET, REV1, REV3L, RFLNB, RFPL4B, RFTN1, RFXAP, RGMB, RGPD5, RGS10, RGS13, RGS18, RGS2, RGS7, RHOF, RIC8B, RIMKLB, RIN2, RIN3, RIPK1, RIPK4, RIPOR2, RIPOR3, RMC1, RMDN1, RND3, RNF186, RNF19A, RNF19B, RNF32, RNH1, RNLS, ROBO1, ROBO2, ROPN1L, ROR1, ROR2, RORA, RPGRIP1L, RPL22L1, RPS24, RPS6KA2, RPTOR, RPUSD4, RRAGC, RRAS2, RREB1, RSPO2, RSU1, RTL10, RTP4, RUNX1, RUNX1T1, RUNX2, RUNX3, RXRA, RYR3, S100A4, SAC3D1, SACK1B, SACK1E, SAMD4A, SAMD5, SAMTOR, SASH1, SAV1, SBF2, SBK2, SBK3, SCAF4, SCAF8, SCARA5, SCARB1, SCG2, SCUBE3, SCX, SDK1, SEC22B, SEC61B, SECTM1, SEL1L3, SEMA3A, SEMA3C, SEMA3D, SEMA3E, SEMA4B, SEMA6A, SEMA6D, SEPTIN10, SEPTIN9, SERBP1, SERPINA12, SERPINE1, SERPINE2, SESN3, SETD5, SETD7, SETMAR, SFRP2, SFTPB, SGCD, SGIP1, SGK1, SGPL1, SGPP1, SH2B2, SH2B3, SH3BGRL3, SH3BP5L, SH3GL3, SH3PXD2A, SH3PXD2B, SH3RF2, SH3YL1, SHB, SHISA2, SHISA3, SHOX2, SHQ1, SHROOM1, SIAH1, SIAH3, SIK1, SIK3, SIL1, SIM1, SIN3B, SIPA1L1, SIPA1L2, SIPA1L3, SIRAL2, SKAP2, SKI, SKIL, SLA, SLC12A8, SLC14A2, SLC16A7, SLC17A9, SLC18A1, SLC1A3, SLC20A2, SLC22A16, SLC22A23, SLC22A3, SLC22A4, SLC24A2, SLC24A5, SLC25A13, SLC25A24, SLC25A37, SLC25A51, SLC26A7, SLC28A3, SLC2A12, SLC2A3, SLC2A5, SLC35B4, SLC35D4, SLC37A1, SLC38A1, SLC41A3, SLC43A3, SLC45A4, SLC4A3, SLC4A4, SLC5A2, SLC66A1, SLC6A2, SLC7A2, SLC8A1, SLC8A3, SLC9A4, SLCO2A1, SLCO3A1, SLFN11, SLIT2, SLIT3, SLX4IP, SMAD6, SMAD7, SMARCA2, SMARCA4, SMC6, SMCO4, SMG6, SMIM2, SMIM20, SMIM21, SMIM23, SMIM28, SMOX, SMPD3, SNAI1, SNAI2, SNAP25, SNCAIP, SNTB1, SNX24, SOCS1, SOD3, SORBS1, SORBS2, SORL1, SOX11, SOX5, SP3, SPAG1, SPAG17, SPARC, SPART, SPATA16, SPATS2L, SPDL1, SPG21, SPG7, SPHK1, SPIDR, SPIN1, SPINK2, SPP2, SPRY1, SPRY2, SPTAN1, SRD5A2, SRF, SRGAP1, SSR3, SSTR4, ST3GAL4, ST3GAL6, ST6GAL1, ST6GAL2, ST8SIA4, STAC, STAMBPL1, STARD13, STARD3, STARD9, STAT1, STAT6, STEAP1B, STEAP4, STIM2, STK10, STK11, STK17A, STK17B, STN1, STOX2, STRADB, STX18, STX8, SUCLG2, SUMF1, SURF2, SUSD2, SV2B, SVIL, SYDE1, SYNDIG1, SYNJ2, SYNM, SYNPO, SYNPO2, SYNPR, SYPL1, SYT1, SYT2, SYT6, TAB2, TACC2, TAF1B, TAFA5, TALDO1, TAS1R3, TAS2R1, TBATA, TBC1D14, TBC1D20, TBC1D4, TBC1D5, TBC1D9, TBX15, TBX18, TBX3, TBX5, TC2N, TCERG1, TCF4, TCF7L2, TCIRG1, TCP11, TDG, TDO2, TEAD1, TECPR2, TEF, TENM2, TENM4, TENT4A, TENT5A, TEX26, TEX264, TEX35, TEX47, TFAM, TFAP2B, TFAP2C, TFPI, TG, TGFBI, TGFBR2, TGM3, THBS2, THRB, THSD7A, THSD7B, THY1, TIAM1, TIAM2, TIGD2, TIMP3, TIPARP, TIPE3, TK2, TLE1, TLE4, TLL1, TLN2, TLR1, TLR10, TLR4, TM4SF4, TMC1, TMC3, TMEM100, TMEM108, TMEM130, TMEM132D, TMEM140, TMEM150C, TMEM156, TMEM169, TMEM181, TMEM200A, TMEM252, TMEM72, TMTC2, TMTC4, TNFRSF10C, TNFRSF11B, TNFRSF14, TNFSF11, TNFSF15, TNIK, TNN, TNNT3, TNR, TNRC18, TNRC6A, TOP2B, TOX3, TP53BP1, TP53RK, TP53TG5, TPCN2, TPK1, TPM1, TPM4, TPST1, TRA2B, TRAF3, TRAM2, TRAPPC9, TREH, TRERF1, TRHR, TRIB1, TRIB2, TRIM2, TRIM22, TRIM29, TRIM36, TRIM37, TRIM55, TRIML1, TRIO, TRIOBP, TRMT11, TRMT112, TRMT61A, TRPC3, TRPC4, TRPC6, TRPS1, TRPV2, TSC2, TSHZ2, TSHZ3, TSLIG1, TSLIG3B, TSNARE1, TSPAN2, TSPAN5, TSPAN8, TSPO, TSPYL5, TTC1, TTC23, TTC29, TTC8, TTF2, TTK, TTLL2, TTLL5, TUBB4B, TUBB6, TWIST1, TWIST2, TWSG1, TXNRD1, TYRP1, TYW5, UAP1L1, UBAP1, UBC, UBE2D2, UBE2E1, UBE2E2, UBE2J1, UBE2W, UBP1, UBR1, UBXN6, UGT3A1, UHRF2, ULBP2, ULBP3, ULK4, UNC5D, UQCR10, URI1, USP24, USP25, USP34, USP35, USP47, USP7, UTP25, UTS2B, VANGL2, VAPA, VASN, VAV2, VAV3, VCAN, VCL, VEGFC, VGLL3, VPS13D, VPS26C, VSTM2L, VTI1B, WASF1, WDR11, WDR25, WDR27, WFS1, WHAMM, WHRN, WIPF1, WNT6, WWOX, WWP1, WWTR1, XCL1, XKR9, XPA, XYLT1, YWHAZ, ZBTB38, ZBTB4, ZBTB40, ZBTB48, ZC3H12C, ZC3H12D, ZDHHC14, ZFAND3, ZFAND5, ZFHX3, ZMAT4, ZMIZ2, ZMYND11, ZMYND12, ZNF175, ZNF184, ZNF236, ZNF358, ZNF365, ZNF384, ZNF385D, ZNF454, ZNF462, ZNF469, ZNF492, ZNF521, ZNF532, ZNF621, ZNF689, ZNF703, ZNF704, ZNF716, ZNF746, ZNF750, ZNF92, ZNG1B, ZP4, ZPLD1, ZSCAN1, ZWINT, ZZZ3

Column: jciinsight-8-167744-s107.xlsx-Table_S16_ATAC_sigpeaks-Gene_Name; jciinsight-8-167744-s107.xlsx-Table_S17_ATAC_Gene_List-Gene_Name
Caption: Supplemental tables 1-26
Genes (1959): A1BG, A4GALT, AACS, AASS, ABCA1, ABCA4, ABCB4, ABCC1, ABCC2, ABHD15, ABLIM1, ABR, ABRACL, ABTB1, ABTB2, ABTB3, ACAN, ACKR3, ACP3, ACSL3, ACTB, ACTBL2, ACTG1, ACTN4, ACTR3, ACTR3B, ACVRL1, ACYP1, ACYP2, ADAM12, ADAM23, ADAM28, ADAM30, ADAM9, ADAMTS17, ADAMTS18, ADAMTS2, ADAMTS3, ADAMTS8, ADAMTS9, ADAMTSL1, ADAMTSL3, ADAR, ADCK1, ADCY1, ADCY7, ADCY8, ADCY9, ADGRA2, ADGRB3, ADIRF, ADNP, ADO, ADPGK, ADRA1B, ADRA1D, ADRB1, ADRB2, ADTRP, AEBP2, AFAP1L2, AFF3, AGA, AGAP1, AGAP3, AGT, AGTPBP1, AGTR1, AHDC1, AHNAK, AHR, AHRR, AJAP1, AKAP13, AKAP7, AKT1, ALCAM, ALDH1B1, ALK, ALS2CL, ALX4, AMFR, AMPD3, ANG, ANGPT1, ANGPTL2, ANGPTL8, ANK1, ANKRD62, ANKS1B, ANO1, ANO10, ANO4, ANO5, ANPEP, ANXA11, ANXA2, ANXA4, ANXA5, AOC1, AOPEP, AOX1, APBA2, APBB1, APBB2, ARFGAP3, ARHGAP15, ARHGAP23, ARHGAP24, ARHGAP28, ARHGAP29, ARHGAP31, ARHGAP42, ARHGDIA, ARHGEF10L, ARHGEF16, ARHGEF28, ARHGEF3, ARHGEF37, ARHGEF4, ARHGEF7, ARID5B, ARK2C, ARL17B, ARL4A, ARL5A, ARLN, ARMC8, ARMC9, ARPC1B, ARPIN-AP3S2, ARRDC2, ARRDC3, ARSJ, ASAP1, ASAP2, ASAP3, ASIP, ASNS, ASPNAT, ASTN1, ASTN2, ASXL1, ASXL3, ATAD2B, ATF4, ATG16L2, ATG7, ATL1, ATP1A3, ATP2B4, ATP2C2, ATP5MF, ATP5PF, ATP6V1A, ATP6V1B2, ATP9A, ATP9B, ATXN1, AUTS2, AVP, AXIN1, AXIN2, AXL, B3GALNT1, B3GNT2, B3GNT5, B4GALNT3, B4GALT5, BAG3, BANP, BBS12, BBS9, BCAR1, BCAR3, BCAS1, BCAS3, BCAS4, BCKDHB, BCL10, BCL11B, BCL2, BCL2L11, BCL2L13, BCL2L14, BCL6, BCR, BDKRB1, BEND3, BEND6, BFSP1, BICRAL, BIRC3, BLCAP, BMP2, BMP5, BMP6, BMP8A, BMPER, BMPR1B, BNC1, BNIP5, BOC, BRF2, BRINP3, BTBD3, BTN3A2, BZW1, C11orf86, C11orf87, C11orf91, C11orf96, C12orf71, C12orf75, C14orf132, C15orf62, C16orf82, C17orf67, C1QTNF2, C1QTNF6, C1orf198, C1orf21, C1orf94, C2CD4A, C3orf70, C6orf58, C7orf25, C8orf88, C9orf152, C9orf72, CA4, CA9, CAB39, CABLES1, CABP7, CACNA1D, CADPS, CALCRL, CALD1, CALHM2, CALHM6, CALN1, CALU, CAMK2B, CAMK4, CAMTA1, CAPN2, CAPN9, CAPZB, CARD11, CARTPT, CASD1, CASP10, CASQ2, CAST, CASTOR1, CAV1, CAV2, CAVIN1, CBLB, CBS, CBY2, CCDC152, CCDC171, CCDC178, CCDC192, CCDC3, CCDC34, CCDC42, CCDC81, CCDC85C, CCDC93, CCDC9B, CCL3, CCN1, CCND2, CCNDBP1, CCNJL, CCSER1, CD14, CD180, CD2, CD28, CD47, CD6, CD82, CD83, CD9, CDC14B, CDC42BPA, CDC42EP3, CDC42EP4, CDC50B, CDC7, CDH11, CDH19, CDH23, CDH4, CDH5, CDH7, CDH8, CDHR3, CDIN1, CDK1, CDK14, CDK15, CDK7, CDKAL1, CDKN2C, CDKN3, CDRT15, CEACAM8, CEBPD, CELF2, CEMIP2, CEP128, CEP164, CEP57L1, CER1, CERS2, CES5A, CFAP20DC, CFAP90, CFD, CFL1, CFLAR, CHAC2, CHAF1B, CHD6, CHD7, CHD9, CHODL, CHP2, CHPT1, CHRM3, CHRM5, CHRNA7, CHST11, CHST12, CHSY1, CHSY3, CIBAR2, CIDEC, CILP2, CIMIP1, CIRBP, CKAP4, CKB, CKMT2, CLDN14, CLDN8, CLEC3A, CLIC1, CLIC4, CLIC5, CLINT1, CLK4, CLMN, CLNK, CLSTN2, CMBL, CNIH3, CNOT10, CNP, CNTN1, CNTN3, CNTN4, CNTNAP4, COL12A1, COL14A1, COL19A1, COL1A2, COL20A1, COL24A1, COL27A1, COL4A1, COL5A3, COL6A1, COL6A2, COL6A3, COL8A1, COMP, COMT, COPG1, COPS2, COPS8, COQ8A, CORO1C, CORO7, COX18, COX6C, CPA6, CPB1, CPEB4, CPED1, CPHXL, CPNE5, CPQ, CPS1, CPXM2, CRACD, CRACR2A, CRB1, CREB3L2, CREB3L3, CREB5, CRELD2, CRIM1, CRISPLD1, CRLF1, CRTAM, CRY2, CSF1, CSF1R, CSGALNACT1, CSMD1, CSMD2, CSNK1E, CSNK2A3, CSPP1, CSRNP3, CST3, CST7, CSTF2T, CSTPP1, CTAGE1, CTAGE9, CTBP2, CTHRC1, CTIF, CTLA4, CTNNA3, CTNNB1, CTNNBL1, CTNND1, CTNND2, CTSC, CTSL, CTSO, CTSZ, CUBN, CWC22, CX3CL1, CXCL13, CXCL8, CXCR5, CXXC4, CXXC5, CYB561, CYP26A1, CYP26B1, CYP27C1, CYP2A6, CYP2J2, CYP7B1, CYRIA, CYTH1, CYTH3, DAAM1, DAB2, DAB2IP, DAOA, DAPK1, DAW1, DBN1, DBX1, DCANP1, DCBLD2, DCDC1, DCLK1, DDI1, DDR2, DDX60, DEFB115, DEK, DENND3, DENND5A, DEPDC1, DEPP1, DGKB, DGKI, DHFR, DHRS12, DHRS3, DIO2, DIPK2A, DISC1, DIXDC1, DLC1, DLEU7, DLG1, DLG2, DLX5, DMAC1, DMAP1, DMPK, DMRT2, DMRTB1, DNAH5, DNAJC12, DNAJC6, DOCK2, DOCK4, DOCK5, DOCK9, DOK4, DOK6, DPP4, DPP9, DPYSL2, DPYSL3, DRC11, DRD1, DRD5, DTL, DTNB, DTNBP1, DTWD1, DTX4, DTYMK, DUSP14, DUSP26, DUSP29, DUSP7, DUT, DVL1, DYM, DYNC1LI1, DYNC2I2, DYNLRB2, DYNLT5, DYSF, E2F7, EBF1, EBF2, EBLN2, ECT2, EDIL3, EDN1, EDNRA, EDNRB, EEF1A1, EEF2, EFEMP2, EFHB, EFNA5, EGFR, EHBP1L1, EIF2S2, ELAC2, ELAPOR1, ELK3, ELMO2, EMB, EMC3, EMID1, EMILIN3, EML5, EMP1, EMX2, ENAH, ENDOU, ENG, ENOPH1, ENOX1, ENPEP, ENPP2, ENSA, EOMES, EPAS1, EPB41L1, EPB41L2, EPHA4, EPHA7, EPHX1, EPHX2, EPM2A, EPS8L2, EPS8L3, ERC2, ERCC4, ERG, ERGIC1, ERICH6B, ERVFRD-1, ETAA1, ETV4, ETV6, ETV7, EVA1C, EVL, EVPL, EXOC3L4, EXOC7, EXT1, EYA1, EYA2, EYA4, F11, F13A1, F2RL1, F3, FAAP20, FABP12, FAM107B, FAM110B, FAM124B, FAM13A, FAM149B1, FAM167A, FAM167B, FAM171A1, FAM174B, FAM184A, FAM20A, FAM20C, FAM241A, FAM241B, FAM50B, FAM76B, FAM78A, FAM78B, FAN1, FANCC, FAR2, FARP2, FASLG, FAT3, FAT4, FBLN7, FBXL2, FBXL20, FBXL4, FBXO11, FBXO28, FCGR2A, FERD3L, FERRY3, FGD4, FGF1, FGF4, FGL1, FHIT, FHL2, FIGN, FILIP1L, FKBP10, FKBP1B, FLOT1, FLRT2, FLT3LG, FMN2, FMNL3, FMO2, FN1, FNIP1, FOS, FOXD1, FOXK1, FOXN2, FOXP1, FOXP2, FRMD3, FRMD4A, FRMD4B, FSCN1, FSHR, FST, FTCDNL1, FTMT, FXYD1, FXYD2, FXYD6-FXYD2, FYCO1, FYN, FZD1, FZD7, GABRB3, GALNT17, GALNT3, GALNT4, GALR1, GAPDH, GARIN6, GAS7, GATA2, GATA6, GBA3, GCA, GCNT1, GCNT4, GCOM1, GDAP2, GDPD4, GDPD5, GEMIN5, GFI1, GFOD1, GFRA2, GHITM, GHR, GHSR, GIPC2, GJA1, GJA8, GJB6, GJC2, GLI2, GLI3, GLIPR1, GLIS1, GMPR, GNA11, GNA12, GNA14, GNAQ, GNE, GOLGA6L4, GOLGA6L7, GOLGA6L9, GOLGA8N, GOLGA8O, GOLGA8R, GOPC, GORAB, GP5, GPAM, GPBP1, GPR153, GPR161, GPR176, GPR180, GPR78, GPRC5B, GPSM1, GRAMD1B, GRAMD4, GRAP2, GRB7, GREB1L, GREM1, GREM2, GRHL2, GRID1, GRIP1, GRK2, GRK4, GRK5, GRK7, GSE1, GSG1, GTF2E2, GTF2H2C, GTF2IRD1, GUCY1A1, GXYLT2, GYPA, H2AC16, H2BC12L, H4C2, HADH, HAND1, HAO1, HBP1, HCK, HCN1, HDAC4, HDAC9, HDDC2, HECA, HELB, HES5, HEXIM2, HFE, HGF, HHLA2, HIC1, HIPK2, HIPK3, HIVEP1, HIVEP3, HLCS, HLF, HM13, HMCN1, HMGB4, HNRNPAB, HNRNPM, HNRNPUL1, HOXA1, HOXA10, HOXA11, HOXA6, HOXA7, HOXA9, HOXB3, HOXC8, HPCAL1, HPGDS, HPS1, HPS3, HRCT1, HS3ST5, HS6ST1, HSD3B7, HSF2, HSF4, HSPA4, HSPA6, HSPB1, HSPG2, HTR2A, HYDIN, ICOS, ICOSLG, IER2, IER3, IFFO1, IFITM10, IFITM2, IFITM3, IFNAR1, IFNG, IFNGR1, IFRD1, IGF1, IGF2BP1, IGF2R, IGFBP2, IGFBP3, IGFBP4, IGFBP6, IGFL3, IGSF6, IKZF2, IKZF3, IL10RA, IL1B, IL1R1, IL22RA1, IL23R, IL33R, IMMP2L, INHBA, INPP4B, INSM1, INSR, INSYN2A, INTS10, INTS9, INTU, INVS, IPO8, IQGAP1, IQGAP2, IQSEC3, IREB2, IRF4, IRF8, IRX1, IRX5, ISCA2, ISG20, ISL2, ITGA9, ITGAL, ITGB1, ITM2B, ITM2C, ITPK1, ITPKB, ITPKC, ITPR1, ITPR2, ITPR3, ITPRIPL2, ITSN1, IWS1, IYD, JADE2, JARID2, JAZF1, JCAD, JPH1, KALRN, KANK1, KANK2, KANK4, KAZALD1, KCNAB1, KCNB1, KCNE4, KCNG1, KCNH7, KCNJ18, KCNJ2, KCNK2, KCNN2, KCNQ5, KCNU1, KCTD15, KCTD16, KDM2B, KDM4B, KDM4C, KDM8, KHDRBS3, KIAA0040, KIAA0232, KIAA1217, KIAA1549L, KICS2, KIF13A, KIF21B, KIF24, KIF5C, KIF6, KIFC3, KISS1, KITLG, KLC1, KLC2, KLF13, KLF2, KLF4, KLF5, KLF6, KLHL29, KLHL38, KLHL42, KMT5A, KRT17, KRT19, KRT5, KRT6A, KRT6B, KRT84, KRTAP10-6, KRTAP21-3, KRTAP27-1, KRTAP5-11, KYNU, LACC1, LAMC2, LANCL1, LAPTM4A, LASP1NB, LBH, LBX2, LCP1, LCTL, LDLRAP1, LEF1, LEMD2, LEPR, LGALS3, LGALS9, LGI1, LGMN, LGR6, LHFPL6, LHX2, LHX8, LHX9, LIFR, LIMCH1, LINGO1, LIPG, LITAF, LMNA, LNX1, LOXL4, LPAR1, LPL, LPP, LRFN2, LRFN5, LRIG1, LRIG3, LRMDA, LRP1B, LRP4, LRRC17, LRRC18, LRRC20, LRRC32, LRRC4C, LRRC53, LRRC69, LRRN3, LRRTM3, LRTM1, LRTM2, LTBP1, LTBP2, LTF, LUZP2, LY75, LY86, LYL1, LYPD1, LYPD2, LYZL1, LYZL2, LZTS1, MAB21L1, MACROD2, MAD1L1, MAD2L1, MAF, MAFB, MAGEF1, MAK16, MAN1C1, MAP1B, MAP1LC3B2, MAP2K3, MAP2K6, MAP3K7CL, MAPK13, MAPKAP1, MARCKS, MARK2, MASP1, MAST4, MATN4, MB21D2, MBL2, MBNL2, MCC, MCCC1, MCHR2, MCTP2, MCUB, MDFIC, MDFIC2, MDGA2, MDH1, MED10, MED15, MED27, MEF2A, MEF2C, MEGF10, MEGF6, MEIOB, MEIS2, METTL4, MEX3B, MFSD2A, MICAL1, MICAL3, MICU1, MICU3, MINDY4, MINPP1, MKI67, MKLN1, MKNK2, MLLT1, MLN, MMADHC, MME, MMP13, MMP24OS, MMP28, MMP8, MN1, MNAT1, MOGAT1, MORN3, MOXD1, MPG, MPND, MPPE1, MPZL1, MRC2, MROH9, MRPL23, MRPL32, MRPS10, MRPS15, MRPS23, MRPS28, MSANTD1, MSANTD3, MSGN1, MSR1, MT2A, MTBP, MTCL2, MTHFD2L, MTMR7, MTSS2, MTX2, MVP, MXD4, MXRA7, MYBPC1, MYCBP2, MYH13, MYH9, MYL10, MYL6, MYL9, MYLK, MYMK, MYO10, MYO1B, MYO3B, MYO6, MYOZ2, N4BP1, NAA11, NAB2, NACC2, NAGK, NALF1, NAMPT, NAT10, NAV1, NAV2, NAV3, NBEA, NBL1, NCALD, NCAM1, NCF2, NCKAP5, NCOR2, NDEL1, NDFIP1, NDRG1, NDST1, NDST2, NDUFV2, NECTIN1, NEDD4, NEDD4L, NEDD9, NEK11, NEK9, NEMP2, NFIA, NFIB, NFIX, NFKB1, NGB, NIBAN2, NID1, NINL, NIPAL4, NKD1, NKX2-6, NLRC5, NMRK2, NMUR2, NNMT, NOG, NOL10, NOL11, NOL12, NOL4, NOX5, NPAS1, NPAS2, NPBWR2, NPHP1, NPLOC4, NPTXR, NR1D1, NR2F2, NR3C2, NRARP, NRBF2, NRN1, NRP1, NRP2, NRSN1, NRXN1, NRXN3, NSUN7, NT5DC3, NT5E, NTMT1, NTNG1, NTRK2, NUAK1, NUCB2, NUCLEOLIN, NUDT4B, NUDT7, NUP210, NUTM2E, NXN, NXPH4, OBI1, OBP2A, OCA2, OGDH, OGFRL1, OMA1, OMG, ONECUT3, OPCML, OR10D3, OR1D5, OR1F1, OR6V1, OR9A2, OSBP2, OSBPL5, OSTC, OTOGL, OTUB1, OTUD3, OTUD7A, OXGR1, OXR1, PACRG, PACS2, PAFAH1B2, PAG1, PAK1, PALLD, PALM2AKAP2, PALMD, PANX3, PAPPA2, PARD3, PARP8, PARVA, PARVB, PBX1, PBX2, PCBP3, PCDH10, PCDH15, PCDH7, PCDH9, PCDHAC1, PCDHB16, PCDHGB4, PCDHGB5, PCED1B, PCLO, PCNX1, PCTP, PDCD6IP, PDE1A, PDE3A, PDE4B, PDE4D, PDE6B, PDE9A, PDGFC, PDHB, PDK2, PDS5A, PDS5B, PDZRN3, PDZRN4, PEBP4, PEG10, PEG3, PELI2, PEX5L, PFDN5, PGM2L1, PGRMC2, PHACTR1, PHACTR3, PHF14, PHF21A, PHIP, PHLDA3, PHLPP1, PHOX2B, PHTF1, PHYKPL, PIEZO2, PIGQ, PIGV, PIK3R1, PIM1, PIMREG, PIP5K1C, PIPOX, PITPNB, PITPNM2, PJVK, PKD1L1, PKDCC, PKIB, PKIG, PKN2, PKP1, PLA2G4A, PLA2G4C, PLA2G4D, PLAC9, PLB1, PLCB4, PLCL2, PLEC, PLEKHA2, PLEKHA5, PLEKHF1, PLEKHG1, PLEKHG3, PLEKHG4, PLLP, PLSCR4, PLXDC2, PLXNA2, PLXNB2, PMEPA1, PMF1-BGLAP, PMP22, PNPLA1, POLD4, POLE4, POLR2H, POLR2L, POM121L12, POM121L2, POPDC3, POU1F1, POU2F1, POU4F1, POU4F3, PPARG, PPARGC1A, PPIF, PPIP5K1, PPM1B, PPP1R14C, PPP1R15A, PPP1R17, PPP1R21, PPP1R26, PPP1R27, PPP1R3B, PPP1R3C, PPP6R3, PRCD, PRDM1, PRDM10, PRELID2, PRELID3A, PRELP, PREP, PREX1, PREX2, PRICKLE2, PRKCD, PRKCE, PRKD1, PRMT8, PROX1, PRPF40B, PRR15, PRR16, PRR35, PRR5L, PRRX1, PRRX2, PRSS16, PRSS3, PRSS55, PRTFDC1, PRXL2A, PSAT1, PSD3, PSEN2, PSG6, PSMD6, PSMG1, PTCH1, PTDSS1, PTGES, PTGES3, PTGIS, PTGR3, PTHLH, PTPN14, PTPRD, PTPRG, PTPRM, PTPRN, PTPRZ1, PTS, PTTG2, PXDC1, PXDN, PXDNL, PXN, QPCT, QSOX1, QTMAN, RAB28, RAB8A, RAD18, RAD23B, RAI14, RALBP1, RANBP3L, RANBP9, RAP2B, RAPGEF4, RAPGEF6, RARA, RARB, RARS1, RASA3, RASD1, RASD2, RASGEF1B, RASL10B, RASL11B, RASSF1, RASSF10, RASSF9, RBFOX1, RBFOX3, RBM20, RBM43, RBMS1, RBPJ, RBPMS, RCAN1, RCBTB2, RCL1, RCN1, RCOR1, RCVRN, REEP4, RET, REV1, REV3L, RFLNB, RFPL4B, RFTN1, RFXAP, RGMB, RGPD5, RGS10, RGS13, RGS18, RGS2, RGS7, RHOF, RIC8B, RIMKLB, RIN2, RIN3, RIPK1, RIPK4, RIPOR2, RIPOR3, RMC1, RMDN1, RND3, RNF186, RNF19A, RNF19B, RNF32, RNH1, RNLS, ROBO1, ROBO2, ROPN1L, ROR1, ROR2, RORA, RPGRIP1L, RPL22L1, RPS24, RPS6KA2, RPTOR, RPUSD4, RRAGC, RRAS2, RREB1, RSPO2, RSU1, RTL10, RTP4, RUNX1, RUNX1T1, RUNX2, RUNX3, RXRA, RYR3, S100A4, SAC3D1, SACK1B, SACK1E, SAMD4A, SAMD5, SAMTOR, SASH1, SAV1, SBF2, SBK2, SBK3, SCAF4, SCAF8, SCARA5, SCARB1, SCG2, SCUBE3, SCX, SDK1, SEC22B, SEC61B, SECTM1, SEL1L3, SEMA3A, SEMA3C, SEMA3D, SEMA3E, SEMA4B, SEMA6A, SEMA6D, SEPTIN10, SEPTIN9, SERBP1, SERPINA12, SERPINE1, SERPINE2, SESN3, SETD5, SETD7, SETMAR, SFRP2, SFTPB, SGCD, SGIP1, SGK1, SGPL1, SGPP1, SH2B2, SH2B3, SH3BGRL3, SH3BP5L, SH3GL3, SH3PXD2A, SH3PXD2B, SH3RF2, SH3YL1, SHB, SHISA2, SHISA3, SHOX2, SHQ1, SHROOM1, SIAH1, SIAH3, SIK1, SIK3, SIL1, SIM1, SIN3B, SIPA1L1, SIPA1L2, SIPA1L3, SIRAL2, SKAP2, SKI, SKIL, SLA, SLC12A8, SLC14A2, SLC16A7, SLC17A9, SLC18A1, SLC1A3, SLC20A2, SLC22A16, SLC22A23, SLC22A3, SLC22A4, SLC24A2, SLC24A5, SLC25A13, SLC25A24, SLC25A37, SLC25A51, SLC26A7, SLC28A3, SLC2A12, SLC2A3, SLC2A5, SLC35B4, SLC35D4, SLC37A1, SLC38A1, SLC41A3, SLC43A3, SLC45A4, SLC4A3, SLC4A4, SLC5A2, SLC66A1, SLC6A2, SLC7A2, SLC8A1, SLC8A3, SLC9A4, SLCO2A1, SLCO3A1, SLFN11, SLIT2, SLIT3, SLX4IP, SMAD6, SMAD7, SMARCA2, SMARCA4, SMC6, SMCO4, SMG6, SMIM2, SMIM20, SMIM21, SMIM23, SMIM28, SMOX, SMPD3, SNAI1, SNAI2, SNAP25, SNCAIP, SNTB1, SNX24, SOCS1, SOD2, SOD3, SORBS1, SORBS2, SORL1, SOX11, SOX5, SP3, SPAG1, SPAG17, SPARC, SPART, SPATA16, SPATS2L, SPDL1, SPG21, SPG7, SPHK1, SPIDR, SPIN1, SPINK2, SPP2, SPRY1, SPRY2, SPTAN1, SRD5A2, SRF, SRGAP1, SSR3, SSTR4, ST3GAL4, ST3GAL6, ST6GAL1, ST6GAL2, ST8SIA4, STAC, STAMBPL1, STARD13, STARD3, STARD9, STAT1, STAT6, STEAP4, STIM2, STK10, STK11, STK17A, STK17B, STN1, STOX2, STRADB, STX18, STX8, SUCLG2, SURF2, SUSD2, SV2B, SVIL, SYDE1, SYNDIG1, SYNJ2, SYNM, SYNPO, SYNPO2, SYNPR, SYPL1, SYT1, SYT2, SYT6, TAB2, TACC2, TAF1B, TAFA5, TALDO1, TAS1R3, TAS2R1, TBATA, TBC1D14, TBC1D20, TBC1D4, TBC1D5, TBC1D9, TBX15, TBX18, TBX3, TBX5, TC2N, TCERG1, TCF4, TCF7L2, TCIRG1, TCP11, TDG, TDO2, TEAD1, TECPR2, TEF, TENM2, TENM4, TENT4A, TENT5A, TEX26, TEX264, TEX35, TEX47, TFAM, TFAP2B, TFAP2C, TFPI, TG, TGFBI, TGFBR2, TGM3, THBS2, THRB, THSD7A, THSD7B, THY1, TIAM1, TIAM2, TIGD2, TIMP3, TIPARP, TIPE3, TK2, TLE1, TLE4, TLL1, TLN2, TLR1, TLR10, TLR4, TM4SF4, TMC1, TMC3, TMEM100, TMEM108, TMEM130, TMEM132D, TMEM140, TMEM150C, TMEM156, TMEM169, TMEM181, TMEM200A, TMEM252, TMEM72, TMTC2, TMTC4, TNFRSF10C, TNFRSF11B, TNFRSF14, TNFSF11, TNFSF15, TNIK, TNN, TNNT3, TNR, TNRC18, TNRC6A, TOP2B, TOX3, TP53BP1, TP53RK, TP53TG5, TPCN2, TPK1, TPM1, TPM4, TPST1, TRA2B, TRAF3, TRAM2, TRAPPC9, TREH, TRERF1, TRHR, TRIB1, TRIB2, TRIM2, TRIM22, TRIM29, TRIM36, TRIM37, TRIM55, TRIML1, TRIO, TRIOBP, TRMT11, TRMT112, TRMT61A, TRPC3, TRPC4, TRPC6, TRPS1, TRPV2, TSC2, TSHZ2, TSHZ3, TSLIG1, TSLIG3B, TSNARE1, TSPAN2, TSPAN5, TSPAN8, TSPO, TSPYL5, TTC1, TTC23, TTC29, TTC8, TTF2, TTK, TTLL2, TTLL5, TUBB4B, TUBB6, TWIST1, TWIST2, TWSG1, TXNRD1, TYRP1, TYW5, UAP1L1, UBAP1, UBC, UBE2D2, UBE2E1, UBE2E2, UBE2J1, UBE2W, UBP1, UBR1, UBXN6, UGT3A1, UHRF2, ULBP2, ULBP3, ULK4, UNC5D, UQCR10, URI1, USP24, USP25, USP34, USP35, USP47, USP7, UTP25, UTS2B, VANGL2, VAPA, VASN, VAV2, VAV3, VCAN, VCL, VEGFC, VGLL3, VPS13D, VPS26C, VSTM2L, VTI1B, WASF1, WDR11, WDR25, WDR27, WFS1, WHAMM, WHRN, WIPF1, WNT6, WWOX, WWP1, WWTR1, XCL1, XKR9, XPA, XYLT1, YWHAZ, ZBTB38, ZBTB4, ZBTB40, ZBTB48, ZC3H12C, ZC3H12D, ZDHHC14, ZFAND3, ZFAND5, ZFHX3, ZMAT4, ZMIZ2, ZMYND11, ZMYND12, ZNF175, ZNF184, ZNF236, ZNF358, ZNF365, ZNF384, ZNF385D, ZNF454, ZNF462, ZNF469, ZNF492, ZNF521, ZNF532, ZNF621, ZNF664-RFLNA, ZNF689, ZNF703, ZNF704, ZNF716, ZNF746, ZNF750, ZNF92, ZNG1B, ZP4, ZPLD1, ZSCAN1, ZWINT, ZZZ3
